Paper: PMC12887277
Source: Rummagene, which extracts columns of genes from supplementary tables. Genes are given as human symbols even where the study used another organism, and not in the table's order.

Column: tgh-11-25-17-supplementary.pdf-2-HepG2; tgh-11-25-17-supplementary.pdf-4-LX-2
Genes (5): BECN1, MAP1LC3B, SQSTM1, TFEB, UVRAG
